Paper: PMC9476638
Gene lists read by software from the paper's tables and supplementary files (Rummagene). Names were converted to human gene symbols, whatever the organism studied; row order is not kept.

Column: main.nxml--Names
Caption: VEGF, Caspase 3 (CASP3), brain derived neurotrophic factor (BDNF), amyloid beta precursor protein (APP) (**Table 3**)  Specific information of top 10 key targetsINSALBIL6TNFACENOS3VEGFACASP3BDNFAPP
Genes (10): ACE, ALB, APP, BDNF, CASP3, IL6, INS, NOS3, TNF, VEGFA
